Source: Rummagene, which extracts columns of genes from supplementary tables. Genes are given as human symbols even where the study used another organism, and not in the table's order.

Genes (7): GAPDH, DRD2, SLC6A3, COMT, BDNF, TH, DRD1
Column: biomedicines-11-01482.nxml--Target
Caption: nonfat dry milk (NFDM-TBST) for 1 h, rinsed, and then incubated with primary antibodies (**Table 1**)  Characteristics of antibodies usedAntibody DilutionBDNFTrkBP75NTRTHDATCOMTD1RD2RproBDNFGAPDH

Paper: PMC10216124
